Paper: PMC8514707
Gene lists read by software from the paper's tables and supplementary files (Rummagene). Names were converted to human gene symbols, whatever the organism studied; row order is not kept.

Column: fcell-09-711815.nxml--Molecular
Caption: cancers and summarized the role of m6A RNA modifications in TME (Figure 5 and **Table 1**)  Tlie role of m6A methylation in a variety of cancersc-MYC, BCL2, and PTENSOX2ADAM19, EPHA3, and KLF4EGFR, TAZ, MAPK2(MK2), DNMT3ABRD4SOCS2CPCP1AXLPHLPP2HBXIPSPI1ADAM19, EPHA3, KLF4DGCR8MYC and MYBFOXM1NANOGALKBH5KCNK15-AS1ASB2 and RARAMZF1β-cateninMYC and CEBPASRFlysosomal proteasesm6A-containing mRNA
Genes (5): METTL14, YTHDF2, METTL3, YTHDF1, FTO

Column: fcell-09-711815.nxml--Related_targets
Genes (13): PHLPP2, FOXM1, LAMTOR5, AXL, SRF, DGCR8, ALKBH5, BRD4, MZF1, NANOG, SOX2, SOCS2, SPI1
